Source: Rummagene, which extracts columns of genes from supplementary tables. Genes are given as human symbols even where the study used another organism, and not in the table's order.

Genes (28): KIR3DL3, HLA-DPA1, CEACAM8, HLA-DPB1, IL10, KIR2DS4, CSF1R, CCR7, HLA-DQB1, IRF5, PTGS2, CD1C, KIR3DL2, KIR2DL3, MS4A4A, VSIG4, CCL2, KIR2DL1, CD68, NRP1, KIR2DL4, ITGAX, CD86, CD163, HLA-DRA, KIR3DL1, NOS2, ITGAM
Column: 12964_2022_Article_1023.nxml--Gene
Caption: T cell, CD4+ T cell, macrophage, neutrophil and dendritic cell infiltrates in LUAD (Fig. **1**)  The correlation between SLC7A2 and immune cell markerspCCR7CEACAM8ITGAMKIR2DL1KIR2DL3KIR2DL4KIR2DS4KIR3DL1KIR3DL2KIR3DL3CCL2CD163CD68CD86CSF1RIL-10IRF5MS4A4ANOS2PTGS2VSIG4CD1CHLA-DPA1HLA-DPB1HLA-DQB1HLA-DRAITGAXNRP1

Paper: PMC9838041
